Source: Rummagene, which extracts columns of genes from supplementary tables. Genes are given as human symbols even where the study used another organism, and not in the table's order.

Genes (7): FBXO32, P4HA2, ART3, CD36, ACTN3, MYH1, LDHB
Column: SYB2-19-e70042-s001.docx-1-Female_Key_Genes

Genes (21): SBK1, ELP2, ATP5MC3, HNRNPM, RCOR2, MAGI1, SF3A3, MSRB1, CCDC74B, RELL1, BAZ2A, HCFC1R1, HOMER2, MYL6B, MT1X, HOOK2, NMRK2, GATD3, CALCOCO1, AARS1, PDE11A
Column: SYB2-19-e70042-s001.docx-1-Male_Key_Genes

Paper: PMC12515057
